Paper: PMC5331321
Gene lists read by software from the paper's tables and supplementary files (Rummagene). Names were converted to human gene symbols, whatever the organism studied; row order is not kept.

Column: SCI2017-1025820.nxml--Gene_symbol
Caption: upregulated and downregulated genes in the MSC-17 versus MSC-γ comparison group were shown in **Table 3**  Top 30 differentially expressed genes: MSC-17 versus MSC-γUpregulated genesMMP13HIST1H2AIU3ZNF25LRRC15HIST1H3GSNORD114-11HIST1H3BU1HIST1H1BSCDKRT16P4ADAM12HIST1H2BMHIST1H3FKIAA1199COL10A1DHCR7P4HA3LBPHAS1COL1A1NDNFELNWISP1KDELR3HIST1H3ICNN1Downregulated genesHLA-DRAGBP4CXCL9IDO1HLA-DRB3GBP5SECTM1GBP2HLA-DPA1IFIT3CIITAGBP1PSAT1HLA-DPB1GBP1P1GCH1PARP14IRF1HLA-DOARARRES3LGALS17ASLC7A11USP30-AS1HCP5ICAM1WARSAPOL1ERVK-7HLA-DPB2
Genes (47): MMP13, HAS1, CEMIP, H3C8, HLA-DOA, DHCR7, H3C11, IDO1, SECTM1, SLC7A11, GBP5, H3C2, P4HA3, PSAT1, PLAAT4, HLA-DPB1, HLA-DRA, CCN4, GBP4, GCH1, GBP1, H2AC13, WARS1, CNN1, ICAM1, IRF1, CIITA, COL1A1, H1-5, HLA-DPA1, H2BC14, ADAM12, PARP14, ZNF25, ELN, LBP, APOL1, LRRC15, SCD, HLA-DRB3, IFIT3, NDNF, H3C7, KDELR3, GBP2, CXCL9, COL10A1
